Gene lists read by software from the paper's tables and supplementary files (Rummagene). Names were converted to human gene symbols, whatever the organism studied; row order is not kept.

Genes (5): KIR3DL1, KIR2DL1, LILRB1, KIR3DL2, KIR2DL3
Column: fimmu-13-879124.nxml--Inhibitory_receptor-ligand_pairs
Caption: The ligands for inhibitory NKR are a subset of HLA antigens (**Table 1**)  NK Receptor-Ligand PairsActivating receptorKIR2DS1KIR2DS2KIR2DS3KIR2DS5KIR3DS1KIR2DS4KIR2DL4CD16NKp30NKp44NKp46NKG2C

Genes (9): KLRC2, KIR2DS5, KIR2DS4, KIR2DS1, KIR2DL4, KIR2DS3, KIR3DS1, KIR2DS2, NCR3
Column: fimmu-13-879124.nxml--Unnamed_2
Caption: The ligands for inhibitory NKR are a subset of HLA antigens (**Table 1**)  NK Receptor-Ligand PairsActivating receptorKIR2DS1KIR2DS2KIR2DS3KIR2DS5KIR3DS1KIR2DS4KIR2DL4CD16NKp30NKp44NKp46NKG2C

Paper: PMC9205404
